Paper: PMC11920416
Gene lists read by software from the paper's tables and supplementary files (Rummagene). Names were converted to human gene symbols, whatever the organism studied; row order is not kept.

Column: 41467_2025_57648_MOESM19_ESM.xlsx-Fig_5a-Abundancy_of_ctrl; 41467_2025_57648_MOESM19_ESM.xlsx-Suppl_Fig_16-Unnamed_4; 41467_2025_57648_MOESM19_ESM.xlsx-Suppl_Fig_16-Unnamed_12; 41467_2025_57648_MOESM19_ESM.xlsx-Suppl_Fig_16-Unnamed_20
Genes (45): A1BG, A2M, ACTG1, ALB, APOA1, APOA4, APOC2, APOC3, APOE, APOH, BLVRA, C4A, CD5L, CFH, EFHD2, ENO1, FCN2, FHL1, FLNC, GAPDH, HBB, HRG, IQGAP1, ITGA2, ITGB1, ITIH4, KNG1, LIMS1, MSN, MUTYH, MYL6, PGK1, PPIA, RAB7A, SCN2A, SLC4A1, SPTB, TF, THBS1, THRB, TPM4, TTR, TUBA1C, TUBA4A, VCL
